Paper: PMC8335791
Gene lists read by software from the paper's tables and supplementary files (Rummagene). Names were converted to human gene symbols, whatever the organism studied; row order is not kept.

Column: NIHMS1658429-supplement-Supplementary___Appendix__online_only_material__etc__.pdf-1-Additional_Gene
Caption: Diagnostic criteria for IHH were applied as previously reported 5 and are described in **Supplementary methods**
Genes (6): FGFR1 CHD7 SEMA3A OTX2 PROKR2 POLR3B
